Paper: PMC7672271
Source: Rummagene, which extracts columns of genes from supplementary tables. Genes are given as human symbols even where the study used another organism, and not in the table's order.

Column: main.nxml--Sample; main.nxml--Series
Caption: cement based materials are shown below. The uncertainties of the activity concentrations shown in **Tables 5**  Activity concentration for the main gamma emitters in the naturally occurring 238U, 235U, 232Th and 40K series in cementsCementsC1bC2C3C4C5C6C7C8C9C10C11C12C13C14C15C16
Genes (10): C12orf57 C2 C3 C4A C5 C6 C7 C9 PLAC8 SUPT20H
